Paper: PMC8831607
Source: Rummagene, which extracts columns of genes from supplementary tables. Genes are given as human symbols even where the study used another organism, and not in the table's order.

Column: 41467_2022_Article_28343.nxml--Model
Caption: parameters to specifically investigate variant frequencies in 7 other keratin genes (KRT5, KRT84, KRT85, KRT**3**)  Significant AA-associated variation is specific to KRT82 in comparison to seven other keratin genes including four type I keratins (KRT32, KRT35, KRT39, KRT40), two type II hair keratins (KRT84, KRT85), and one type II epithelial keratin (KRT5)LoFKRT82KRT84KRT85KRT5KRT32KRT35KRT39KRT40LoF + missenseLoF + missense + splicing
Genes (5): DECR2, KRTCAP3, PCCB, NCOA3, ZNF418

Column: 41467_2022_Article_28343.nxml--Type
Genes (8): KRT82, KRT39, KRT35, KRT32, KRT84, KRT85, KRT5, KRT40
